Paper: PMC12137140
Source: Rummagene, which extracts columns of genes from supplementary tables. Genes are given as human symbols even where the study used another organism, and not in the table's order.

Column: 41564_2025_2017_MOESM4_ESM.xlsx-Supplementary_Table_10-Unnamed_2
Genes (89): PCYT1A, DMTN, HNRNPD, ANK1, NCOR1, SEMG2, LRRC28, ENSA, PWP1, RPL18A, URGCP, STX7, RP1, TENT4B, ANKRD34C, RAN, TRIM63, PRPF6, HTT, U2SURP, KIF26B, DHX57, CPO, ADD3, HNRNPA1, MAP3K20, EIF4B, CARHSP1, CFAP47, PIEZO1, CTNND2, TOP2A, SERPINH1, IDNK, NKX6-3, PTGES3, UBA2, EIF2B2, MMS22L, ALDOA, SLC29A1, BIN2, RIPOR1, SHLD2, CANX, PDAP1, ADD1, CLDN1, POLR2A, SERPINE2, PTPRC, KEL, EPB42, EIF3C, HDGF, C5AR1, SPTA1, MAGED2, MPP1, MARK3, DIS3L2, ADD2, TNS1, EPHA6, SRSF12, ATPAF2, CTCFL, STIM2, SPTB, DHFR, DDX60, LAP3, NISCH, SLC2A1, RIPOR3, SGTA, ITPRID2, EPB41, RIMS2, TRH, UBE2O, EMP3, GEMIN6, LMNA, GYPA, CAT, BOLA2, CLIC2, DCAF13

Column: 41564_2025_2017_MOESM4_ESM.xlsx-Supplementary_Table_14_Tab_1-Unnamed_7
Genes (44): SNCA, UBE2V2, EPB41, ANK1, ADD2, PCMT1, DMTN, BLVRB, CA2, IGBP1, SPTA1, MSANTD3, SPTB, CA1, PSMA1, UBE2V1, DDX18, LOXL4, CSNK1A1, CCT5, TCP1, MPP1, HNRNPF, SYAP1, EMD, TMOD1, SKIC3, SFRP5, PAK2, TSC22D4, PPME1, ADD1, HBB, EIF4B, TBCEL, TGM2, S100A6, HBA1, NF2, CCT8, AK1, TAGLN2, RUVBL2, STIP1

Column: 41564_2025_2017_MOESM4_ESM.xlsx-Supplementary_Table_14_Tab_2-Unnamed_7
Genes (88): ACKR1, HBB, ZNF75A, UBE2V1, SNCA, EPB42, ADD1, YKT6, SPTA1, CA1, SVIP, SLC43A2, EPB41L2, CCT8, HBG1, EIF4B, STXBP3, STOM, SCYL1, ABCC5, ATP2B4, AQP1, PPME1, CORO1C, NF2, SPTB, DENND4A, PI4KA, SLC43A3, CXADR, ZDHHC5, IGBP1, ERBIN, PACS2, PAK2, STIP1, MPP7, MPP1, EHD1, LTN1, SLC40A1, ABCF1, HBQ1, GLIPR2, DAAM1, TMOD1, NECTIN1, SNAP23, TAGLN2, HSPA8, FKBP3, S100A6, CD2AP, ERMAP, CA2, MICAL3, LDHB, NNT, ZDHHC3, FLOT2, STX4, XK, TBC1D10B, ATP7A, ADD2, SLC2A1, SLC30A1, CD44, C18orf63, SLC29A1, IPO7, C1orf198, PIEZO1, CSNK1A1, HBA1, DMTN, PDAP1, DDX3Y, MARVELD2, SNX2, ANK1, SLC4A1, EPB41, SLC43A1, F11R, RAPGEF2, UBE2V2, ASAP1
